Gene lists read by software from the paper's tables and supplementary files (Rummagene). Names were converted to human gene symbols, whatever the organism studied; row order is not kept.

Genes (20): NPM2, ZIC1, FGFBP2, GDF15, SPINK1, ACER1, SMIM1, BEX1, TCF15, CLDN17, PCOLCE2, GCOM1, ALX1, CD70, RETN, FGF19, RNF222, DSG1, KRT3, SLURP1
Column: 41065_2024_311_MOESM1_ESM.docx-0-GLB1L2

Genes (18): RPL39L, SPINK7, DPYSL4, KRT78, ENDOU, GARIN5A, SOHLH1, LCE1B, CLDN6, KPRP, HOXA11, SCGB3A1, HPN, FSD1, PCSK1N, LCE2C, WFDC12, ZNF229
Column: 41065_2024_311_MOESM1_ESM.docx-0-MAL

Genes (15): ASPRV1, LCE2B, PCYT1B, BPIFA1, B4GALNT4, HAGHL, PRAME, ADRA2C, TFPI2, LCE2D, LCE1A, NEU2, GSDMA, MROH2A, C8G
Column: 41065_2024_311_MOESM1_ESM.docx-0-FOXL2

Genes (19): DLL3, DNAJC22, SLC35G1, RBP4, KRTAP19-1, LCE3A, CAPS, KRT6C, NPW, HAL, HOXA9, KREMEN2, PLA2G4D, MLXIPL, LCE6A, C1QTNF12, FLG2, KRT2, ARG1
Column: 41065_2024_311_MOESM1_ESM.docx-0-GJB7

Genes (17): GPR27, HHIPL2, LCE2A, COL9A3, CLDN3, CEL, PDE6B, CEACAM7, LCE3E, TNNI3, CYP26A1, FLG, GAL, BARX1, KRT1, SSC4D, TMEM121
Column: 41065_2024_311_MOESM1_ESM.docx-0-GALR2

Genes (19): DBT, NFE2L2, CDKN2A, PDHA1, LIPT2, ATP7A, DLD, SLC31A1, LIAS, MTF1, FDX1, LIPT1, DLST, DLAT, PDHB, NLRP3, GLS, GCSH, ATP7B
Column: 41065_2024_311_MOESM2_ESM.docx-0-Genes

Paper: PMC10898041
